Paper: PMC3763859
Source: Rummagene, which extracts columns of genes from supplementary tables. Genes are given as human symbols even where the study used another organism, and not in the table's order.

Column: v1.xml-Table_3-Unnamed_0
Genes (11): HDAC6, HDAC1, HDAC7, HDAC4, HDAC10, HDAC11, HDAC5, HDAC2, HDAC8, HDAC3, HDAC9
